Gene lists read by software from the paper's tables and supplementary files (Rummagene). Names were converted to human gene symbols, whatever the organism studied; row order is not kept.

Genes (188): PTEN, ZRSR2, DDX23, TFG, TET1, PAX5, FANCC, BRINP3, THRB, JAK3, KMT2A, POLR2A, SAP130, WEE1, SNRNP200, SMC5, ARID4B, SMC1A, RUNX1, MYO3A, WAPL, SETBP1, EZH2, SRSF2, PICALM, SPEN, AKAP13, BCOR, SOS1, ZDHHC11B, CBL, DNMT1, ETV6, MRTFA, BUB1, RBM34, ABHD15, PTPRT, AFDN, DNAH9, PHF6, KDM6B, BRPF1, SF3A1, PRPF40B, NRAS, KAT6B, BCORL1, DCLK1, CREBBP, MLLT3, IKZF1, EGFR, GLI1, UBA3, WT1, PRPF8, ADGRG7, DDX1, TYW1, STK36, TRIO, PTPN14, NOTCH2, HDAC2, DNMT3A, KAT6A, RPS6KA6, MECOM, NRK, CYLD, KMT2C, TP53, ELL, TET2, MROH2B, NOTCH1, SRRM2, PDSS2, MYB, CSF1R, RBMX, BLVRA, SMG1, CACNA1E, PTPN11, FLT3, DCST2, U2AF2, JMJD1C, WAC, EED, STK33, BCR, WNK4, ANKRD24, RPN1, PLRG1, MYC, CTCF, SF3B1, RUNX1T1, GFI1, TTBK1, CYP11B2, GRK2, NUP214, ZBTB33, DHX32, CSTF2T, SUZ12, PKD1L2, RBM15, PDGFRB, MLLT1, GAS7, PRDM16, FAM209B, SUMO2, ASXL2, CTHRC1, MTA2, ZBTB7B, IDH2, OBSCN, KDM6A, MAPK1, ZFP64, MYH11, KRAS, EPHA2, PDS5B, PML, ABCC1, KDM3B, EPHA3, CEP164, RAD21, MLLT10, JAK2, U2AF1, STK32A, CST9L, KIT, CBX7, PRDM9, TCF4, TYK2, IDH1, GATA2, ASXL3, NF1, IGFLR1, KRTAP1-4, ARID2, DNMT3B, EP300, TMEM255B, DEK, ABL1, CPNE3, MXRA5, MST1R, PDGFRA, SF1, CEBPA, SPAG9, ACVR2B, KMT2B, EIF4E2, MTG2, GAS6, DHRS7C, KDM2B, DIS3, NSD1, NPM1, SETD2, STAG2, AFF1, SMC3, ASXL1, WNK3, SUPT5H, NUP98, SET, SCML2, MYLK2
Column: ccr-23-1674_supplementary_table_s1-s14_suppts1.xlsx-TableS2_Var_AF0_01-Gene

Genes (31): ASXL2, BCL2, NF1, KIT, NOTCH2, JAG1, PTPN11, SRC, MET, IDH2, DNMT3A, CEBPA, TP53, ZHX2, WT1, TET2, NPM1, FLT3, NRAS, PRRT2, RUNX1, ALK, KRAS, ELL, IGF1R, SRRM2, HDAC9, DOT1L, VEGFA, IDH1, MAP2K7
Column: ccr-23-1674_supplementary_table_s1-s14_suppts1.xlsx-TableS4_List_of_abbreviatives-ABL

Genes (69): RUNX1, CEP164, FAM209B, KDM6A, NF1, FLT3, TP53, JAK3, BCORL1, DNMT3B, PRDM9, EP300, ASXL3, MYO3A, OBSCN, TET2, IDH1, KMT2B, PTPN11, KDM6B, SPEN, MXRA5, KMT2C, PDS5B, NRAS, JMJD1C, PKD1L2, STAG2, SOS1, GATA2, PTPN14, PRDM16, WT1, ABCC1, BUB1, NUP98, CSF1R, DEK, KMT2A, NOTCH2, CACNA1E, SMG1, KDM2B, DNMT3A, NSD1, ASXL2, CEBPA, IDH2, CREBBP, MRTFA, POLR2A, BCR, NPM1, SRRM2, DNAH9, NOTCH1, SUZ12, U2AF2, MLLT3, BCOR, ASXL1, MST1R, JAK2, AFF1, KRAS, AKAP13, KAT6B, TTBK1, ELL
Column: ccr-23-1674_supplementary_table_s1-s14_suppts1.xlsx-TableS9_Drug-gene-asso-Gene

Genes (31): CPS1, RUNX1, EZH2, STAG2, NPM1, KIT, PTPN11, ASXL1, GDI2, JAK2, ADCY8, BPIFC, TP53, TET2, PHF6, NRAS, MUC16, SRSF2, TCHH, FLT3, BCOR, BCORL1, IDH1, DNMT3A, KMT2A, GNAS, IKZF1, CEBPA, CBL, CSMD3, IDH2
Column: ccr-23-1674_supplementary_table_s1-s14_suppts1.xlsx-TableS11_CO_ME-Gene1

Genes (31): NRAS, RIT1, PCLO, RAD21, STAG2, GJA8, NPM1, DNMT3A, KIT, WT1, TCHH, BCOR, TET2, HPS3, RUNX1, U2AF1, TEX15, KRAS, SRSF2, BCORL1, GATA2, SF3B1, FLT3, CEBPA, PTPN11, TP53, EZH2, IDH1, KDM5A, SMC3, IDH2
Column: ccr-23-1674_supplementary_table_s1-s14_suppts1.xlsx-TableS11_CO_ME-Gene2

Paper: PMC11176916
